Gene lists read by software from the paper's tables and supplementary files (Rummagene). Names were converted to human gene symbols, whatever the organism studied; row order is not kept.

Genes (36): DDX39A, EXO1, FEN1, HNRNPA2B1, HNRNPR, LSM1, LSM3, LSM4, MTREX, MYB, NONO, PNN, PPIH, PRP4K, RBM8A, RNASEH2A, SF3B3, SFPQ, SNRNP25, SNRNP70, SNRPA, SNRPA1, SNRPB, SNRPB2, SNRPC, SNRPD1, SNRPE, SRPK1, SRSF2, SRSF3, SYNCRIP, THOC1, THOC2, TRA2A, TRA2B, ZCCHC8
Column: bcr2192-S6.xls-RNA-splicing-Gene_Symbol
Caption: based on the Immune and RNA splicing modules (see Additional data files 5 and **6**)  Additional file 6An Excel file containing a figure showing the log-rank test P value on the Chin–Loi training set for each pairwise combination of the module classifiers  Click here for file

Genes (152): ALB, APP, ARHGDIB, CCL19, CCL23, CCL5, CCR1, CCR2, CD2, CD247, CD27, CD28, CD37, CD38, CD3D, CD3E, CD4, CD44, CD58, CD59, CD6, CD86, CD8A, CD96, CEACAM8, CEBPG, COL1A1, COL1A2, COL3A1, CPVL, CR1, CSF1, CSK, CST7, CTSS, CX3CL1, CXCL10, CXCL11, CXCL2, CXCL5, CXCL9, DCLRE1C, EPOR, EXO1, EXOSC9, F10, F13B, F3, FCAR, FCER1G, FCGRT, FGA, FN1, FYB1, GBP1, GNGT1, GP5, GTPBP1, GYPA, GZMA, GZMB, HLA-DMB, HLA-F, IDO1, IFI16, IFI30, IFI6, IFIT1, IFIT3, IFITM1, IFITM3, IL17A, IL18, IL1R1, IL1RN, IL2, IL26, IL2RB, IL2RG, IL5, IL5RA, IL6ST, IL7R, IL9, IRF1, IRF4, IRF8, IRF9, ISG15, ITGA2B, ITGA6, ITGB1, ITGB2, ITGB3, ITK, KIF13B, KIT, KITLG, LAIR1, LAMB2, LCK, LCP2, LST1, LTB, MAP3K8, MBP, MNDA, MS4A1, MUC1, MX1, NEU1, OAS1, OAS2, OAS3, PAK2, PAK5, PF4V1, PIK3CD, PLAUR, PLG, PPP3CB, PRF1, PRKACB, PRKCB, PSMB8, PSMB9, PSME2, PTGER4, PTPRC, RGS1, SEMA3C, SERPING1, SOS2, SP2, SPARC, STAT4, TAP1, TFRC, TGFBR3, THBS2, THY1, TNFRSF17, TNFSF10, TNFSF12, TOB2, TRA, TRIM22, UBE2C, XBP1, XCL1, XCL2, ZNF395
Column: bcr2192-S6.xls-Immune-Gene_Symbol

Genes (24): ASPM, BUB1, CDK1, CENPA, CEP55, DLGAP5, DTL, EXO1, GTSE1, KIF15, KIF18B, KIF2C, MAD2L1, MCM10, MKI67, NUSAP1, PRC1, RAD51AP1, RRM2, TACC3, TOP2A, TPX2, TTK, ZWINT
Column: bcr2192-S6.xls-72-proliferation_genes-Ensembl

Genes (60): ASF1B, ASPM, AURKA, AURKB, BIRC5, BUB1, BUB1B, CCNA2, CCNB1, CCNB2, CCNE2, CDC20, CDC45, CDCA3, CDCA8, CDKN3, CENPA, CENPF, CENPU, CEP55, DLGAP5, DTL, ECT2, ESPL1, EXO1, FOXM1, GTSE1, H2AZ1, KIF11, KIF15, KIF20A, KIF2C, KIF4A, KPNA2, MAD2L1, MCM10, MELK, MKI67, MYBL2, NCAPG, NCAPH, NEK2, NUSAP1, PBK, PCLAF, PCNA, PLK1, PRC1, PTTG1, RACGAP1, RAD51AP1, RRM2, TACC3, TMPO, TOP2A, TPX2, TRIP13, TTK, UBE2C, ZWINT
Column: bcr2192-S6.xls-72-proliferation_genes-Gene_Symbol

Paper: PMC2656909
